Paper: PMC8974762
Gene lists read by software from the paper's tables and supplementary files (Rummagene). Names were converted to human gene symbols, whatever the organism studied; row order is not kept.

Column: falgy-02-780425.nxml--Unnamed_0
Caption: which are structurally conserved among (7). Each TLR detects a specific ligand from microorganisms (**Table 1**)  Characteristics of TLRsTLR1TLR2TLR3TLR4TLR5TLR6TLR7TLR8TLR9TLR10
Genes (10): TLR3 TLR7 TLR10 TLR4 TLR1 TLR8 TLR5 TLR6 TLR9 TLR2
